Paper: PMC3163407
Source: Rummagene, which extracts columns of genes from supplementary tables. Genes are given as human symbols even where the study used another organism, and not in the table's order.

Column: v1.xml-Table_1-Official_GeneSymbol
Genes (8): CORO1B, CORO2B, CORO7, CORO1C, TCF21, CORO6, CORO1A, CORO2A
